Paper: PMC5609206
Source: Rummagene, which extracts columns of genes from supplementary tables. Genes are given as human symbols even where the study used another organism, and not in the table's order.

Column: etm-14-03-2135.nxml--Unnamed_0
Caption: Fisher Scientific, Inc., according to the manufacturer's instructions. The primer sequences are presented in **Table I**  Primer sequences for reverse transcription-polymerase chain reactionGeneCDX2CGBEOMESERVW-1ID2NanogPOU5F1Prl3b1TpbpaACTBGAPDH
Genes (7): ERVW-1, EOMES, ACTB, GAPDH, POU5F1, CDX2, ID2
